Paper: PMC8158845
Source: Rummagene, which extracts columns of genes from supplementary tables. Genes are given as human symbols even where the study used another organism, and not in the table's order.

Column: ao1c00660_si_002.xlsx-All_Proteins_complete_worksheet-Gene_names; ao1c00660_si_002.xlsx-All_Proteins_complete_worksheet-Gene_names_1; ao1c00660_si_002.xlsx-All_proteins-Gene_names
Caption: ao1c00660_si_002.xlsx
Genes (1224): DDAH2 PKLR EHD1 CAND1 OLFML3 PLXNA4 SAR1A RPS25 RPS6 RPL23A HSPG2 PSMB1 EEF2 PUF60 PSME1 NUCLEOLIN MPZL1 PSMC3 ALDH1L1 ACTR1A H1-5 SYT1 LGALS3 MYL6 IDUA ADD1 EEF1G ISYNA1 DHX9 CELSR2 GALNT16 RAN ATP1B1 WDR1 SEC24C FTL C1S MGST1 SCFD1 EIF3CL CSPG5 MAPK1 SF3B1 SRP68 FREM2 SPP1 FBN1 GPS1 FSCN1 PLCD1 RCN1 TUBB4A EEF1B2 HSP90B1 VCP UBE2L3 PRCP SPARCL1 ROBO1 NOP56 RAB5C CCN1 RPL12 C1QL1 IGSF3 GAPDH ADAM10 PLPP3 MDN1 FERMT2 S100A11 VPS37B RALB PCBP2 GPC4 ECHS1 NCAN KIAA1549 RPIA EMILIN1 SLC1A2 PCOLCE GPC1 PCMT1 RPL6 SLC12A2 ALDH8A1 ITGAV RTRAF NRP1 CTNNA2 PTN PGLS ACOX2 CCT8 WASF2 PDGFA RAP1GDS1 HACL1 RFTN1 PTGES3 ANK2 OTUD7A VDAC2 STX1B GDI2 XYLT1 COPS7B GPI GUSB STX12 RAB3C TPI1 FHL1 HSPB1 LAMP2 MRC2 F11R TGFB2 HNRNPU MAMDC2 OLFM3 MAP4 ILF2 CLTB DPYSL5 H1-4 ERP29 DPYSL3 PTPN11 COL26A1 SFRP4 ABAT ADAMTS1 NTN1 THBS3 MDGA2 GSDME RPL7A NCALD APOA2 PRDX1 SERPINH1 GSN SLC44A2 PGLYRP2 SNRNP200 C1R TMEFF1 ARPC4-TTLL3 PTGFRN CAMK2D MYCBP2 CPB2 COPE SHROOM3 PFN2 PLAU PCNA PEA15 IPO7 RAB5A PSMD3 INA PTK7 COPB2 HSPH1 FN3K STRAP ITIH4 TSPAN6 PPT1 TOP2B CAPN1 PTPRD PGD RPS2 CRMP1 EFNB1 ATP6V1A BGN EXOC5 NEFM COLEC12 RTN3 SH3BGRL SMOC2 LY6H GLG1 EEF1A1 PPP1CB PSMC5 ALCAM SND1 CD14 RPL26L1 XRCC6 PSMB2 CKAP5 PEPD IDH1 ERC2 CNTFR TPM4 PLIN3 ADGRG1 CLIC4 PLSCR4 ITM2B AKR1B1 VCL RPL22 SNRPA PDIA3 PXDN FYN PSMC1 AGO2 TSPAN7 SDK2 PSIP1 CLTCL1 PPP1R14A DYNLL1 KLKB1 SEPTIN3 TFRC LRRC4B JAM3 MGP CUTA LPL CENPE PLP1 RAC1 EIF5A RPL7 HMGB1 ELOB NUDC SRSF3 ITGA6 PRPF19 TUBB2B ADAMTS7 SRP72 FGL2 CTSB HDGFL3 CAP2 ANXA7 HMCN1 MFGE8 TENM3 SSRP1 EZR ATP6V1B2 CHST3 RHOA IPO9 DSP ITM2C COL4A1 COL12A1 RAB10 RBBP4 COL5A2 RPS4X NECTIN2 RPL35 PAFAH1B3 PGK1 IARS1 MXRA5 GRIA1 IPO5 MDH1 HSPD1 THBS1 ATRN NUDT21 ARG1 PEX6 XRCC5 CDH13 ETFB ALDH9A1 FASN HTRA1 ATP2B1 HP LDHB SCUBE1 PDGFC AARS1 NPEPPS OLFM2 RPL8 PSMB5 AP2A2 HDAC1 FUBP1 PA2G4 PCBP1 RPL5 GATD1 TDRD15 RUVBL1 ITGA7 NACA ACP1 SORD ACTA1 RAP2B PSMB4 SEMA5B SDK1 LTA4H TLL1 FAT4 APLP2 KTN1 HGS TMEM33 CUL3 MGAT5 DCLK2 NDC80 NCSTN SFRP1 RO60 GREM2 PHGDH ICAM1 ST13 H1-10 RTN1 CFI SERPINA3 LRP1B NOTCH3 MARCKS RPLP2 NAGLU HSPA5 COL5A3 SLC16A1 ENPP2 ALB TUT4 ROCK2 UPB1 IGLL1 SLC44A1 RPL23 HNRNPR CNTNAP2 PPP2R2A CD151 COL6A1 COL15A1 HMGB2 LARS1 PABPC1 EIF3J EIF6 TNIK DCXR RALA CBR1 VAMP2 CST3 ITGB8 RARS1 ATP6AP2 GANAB GATM EDIL3 TENM1 PTPRS RPL27 ADAMTS12 FLNC SEPTIN7 SDC1 FH ATP2B4 HMGA1 CACYBP MMP2 BCAN LSS STMN1 SNX2 COL4A2 TIMP3 KIF1B CAPZA1 CFL1 BRK1 FUS NDNF DDX6 NRXN1 AP2A1 HSPA8 TNPO1 TMSB10 HMGN2 PTMS DARS1 SH3GL1 OTUB1 XPNPEP1 PSMA4 BHMT ACTR3 SERPINE2 IQGAP2 CCT4 GPRC5B MAP2K1 FRZB CCT2 TST RAP1B HNRNPA1 EIF3B CD63 DBN1 CCDC80 YWHAG KPNA3 EXT1 GNB2 RPSA LTBP4 FSTL1 AOX1 TOP1 RAB5B TPM3 PTBP1 LTBP1 DPYSL4 PSMC2 NRXN2 LMNB1 ACAT2 ATP1B3 RUFY3 DCTN2 DNER UCHL1 HPX DCHS1 PITPNB P4HB U2AF2 DCC FSTL5 YES1 NAP1L4 PGM3 YWHAZ XPO1 ITGB5 THSD7A COL1A2 CCN2 HMGN3 MTAP GNAQ TKFC ADSL SARM1 PSMD2 CLSTN3 CPS1 CPNE1 BMP1 RTCB RPL27A RAB31 RAB1B GPC6 ANKFY1 ALDH1A1 GNAI2 TCP1 MVD NEO1 ERH PPP2R1A DCTN1 CBX1 EPB41L3 COL3A1 ENOPH1 CTSV GPC2 ARF3 NUMA1 COPS4 ACTN1 SSBP1 DRAXIN CIRBP COL6A3 CLU PYGB LTF FGFBP3 H2BC1 ATP5F1B ARPC1A NAP1L1 GREM1 SNRPD2 DECR2 BTBD17 IGFBP7 ALDOA PSAT1 FN1 AK1 BSG GOLM1 PAFAH1B1 PCSK1 TUBB4B RAB11A BCOR NFASC H1-0 APOC3 DTD1 HNRNPAB PALM PARK7 HS6ST1 C4B ACTR2 KHSRP GNAI1 MDH2 TPP2 MIF C3 HSPA1B SNRPN VCAN SYNCRIP IGSF8 KIF5C RAB8A PYCR3 YKT6 ACTB TENM2 MDK PDCD6 TTR PTX3 H2AC21 NPTX2 ARL3 LMNB2 LOX MMP10 ANXA1 MYL12A RPL17-C18orf32 VARS1 YARS1 FBN2 OTC HBA1 PPP1CA PLOD3 ATP1A1 PAK2 ITGA3 EFEMP1 ACO1 GAA NPTX1 CHMP5 SCUBE3 GAS6 RPL13A UGGT1 CCT7 WDR47 INS DDX23 MEGF8 TLN1 RDX HNRNPK MARCKSL1 SPTBN1 HSPE1 RPL11 VANGL2 FGB BZW1 COL22A1 GPM6B SCUBE2 PRKDC DNAJA1 USP14 ACTR1B MTHFD1 RPL18A ANOS1 CHID1 VAT1 PLEC PYGL CALM1 MSN HINT1 PLD3 GDF10 MAPK3 CD82 LOXL2 COL1A1 DMD THBS2 SMOC1 SUMO3 ADH5 COPS2 EPHB1 TKT EFTUD2 HSP90AA1 ATP9A GNAS PROM1 F2 LMNA USP5 CNTN1 ESD TEP1 CRABP1 CLSTN1 NAPA LRRC57 ANP32A SCRN1 COPS6 LIN7A COCH SNRPE WARS1 SF3B3 RP2 VGF OXSR1 EXT2 GCAT PLXNB1 NME1 RNH1 RPS23 BANF1 RPL14 CSTB H2AX TGFBI FAU FKBP3 AP1G1 SPON1 MAPT MOXD1 VPS28 PRDX5 IGFBP2 FTH1 PLPPR3 NID1 MECP2 TUBB RPL10A VPS35 GLOD4 AP2M1 DST AGO1 DPYSL2 RAB1A PTPRF STMN2 PSMB3 IDH2 LGALS1 CADM1 YWHAQ TNC ALDH7A1 KPNA4 DECR1 HBB PDCD6IP ENY2 H1-2 GYG1 IGF2R YWHAB PSAP IRGQ SLC1A3 NME1-NME2 PRDX6 RAB3A DIP2B CAT ACTN4 ALDH2 AHNAK HMGN1 B3GAT1 DYNC1H1 UGDH CPE ARF4 NUTF2 LDLR SLC1A4 GNAI3 MMP15 TARS1 BHMT2 MVB12B P3H1 CDC42 APOE PKM FRAS1 RPLP0 NRCAM NEDD4L ANGPTL2 AIDA VTA1 COL10A1 PSMA1 PRSS23 ANXA4 FDPS PSMD1 USO1 DLST SH3GLB2 PBXIP1 HSPA9 DDX17 VIM SAA2-SAA4 GDPD2 HSPA4L RHOG PLTP CARS1 LLGL2 SGTA CHMP4B CNP RPS24 RFTN2 BROX ASTN1 EPRS1 RAP2A RPL28 SNRNP70 SUPT16H MYH10 S100A16 PCCA RPL19 ARPC2 NCDN SUGT1 RAP2C CORO1C GNS CSE1L TRIM2 FLNA PAM SERINC1 HINT3 GPM6A SUB1 GPHN NHERF1 JCHAIN SLIT2 GNA11 RCC2 COL18A1 RPL29 SULF2 DNAJC3 GPX4 CLTC LRRC17 CBX3 SDC3 GLB1 LANCL1 TSPAN14 ARRDC1 HNRNPD AKR7A2 GNG12 DTX4 DDB1 PSMB6 CRYZ TFPI TNR PFKL PRDX2 CHST7 CNN3 EWSR1 MACROH2A1 ARPC5 FARP1 SRPX2 RTN4 H1-3 COPB1 FBLN5 GSK3A NELL2 SERPING1 SRSF7 GNA13 OLFML2A PLOD1 LRP2 DDAH1 ATP1A3 IMPDH2 CAPZB COL11A2 COL11A1 GLIPR2 IGLL5 MAP1B UBB S100B FAT1 FABP7 MASP1 RUVBL2 C1QL4 CA10 RAB2B A2M SEPTIN9 CAPZA2 TXN HIC2 NRXN3 ETF1 SSC5D PRMT1 GLUL CCT3 DDX1 LTBP2 COL2A1 HDGF CHGB MAP4K4 RPS12 BCHE GGH C1QBP EEF1A2 PTPRZ1 L1CAM GLO1 SEC23A PARP4 SLC2A1 H2AZ1 FBLN1 ATP1A2 COL4A4 PCSK1N ACAA1 EEF1D PDIA6 SPOCK2 RPS28 ADGRL3 RAB6A PSMA6 PURB GNB1 RAB14 CD44 PRNP COL4A5 SERPINC1 WNT5A VAT1L NLGN3 TTYH3 SYT11 NARS1 SEMG1 AHCY SET LRP1 SEMA5A APOH EGFR DIP2C SCG2 SPTAN1 AHSG COL14A1 SLC39A6 EPHX1 LRRC40 CHMP2A CELSR1 CS LAMTOR3 JAM2 ANXA6 WDR5 HYOU1 DYNLT1 ADAMTS3 CRISPLD1 WNT5B AGRN SPOCK1 PTMA PSMA3 ATIC AEBP1 ERC1 HNRNPA2B1 GRB2 FLOT1 PPA1 GCN1 ELN MAP2 ANXA5 RAB2A CLIC1 GALNT2 LGALS3BP DKK3 ABI2 RAB23 YBX1 SRSF2 PSMC4 AP2B1 RAB7A ECM2 COPA OLFM1 ASTN2 YWHAE RASA3 ACLY TPT1 SERPINB6 COPS3 PGAM1 PDIA4 HMGA2 CP LGI1 CPNE2 PRMT5 ADGRL2 UBE2O ALDOC PFKM PPIA CALR THY1 RPS11 PPP3CA ST8SIA4 GAP43 SNRPD1 PLXNA1 EIF2S3 ANXA3 CDC37 ALAD PON2 SRI CSNK2B CCT5 TPR NELL1 ASS1 PHPT1 CKM EPB41L2 ITGB1 NTRK2 GCDH TIMM13 UGP2 PLXNB2 FAH PSMD11 IST1 NES CTNNA1 HSPA4 DPYS ARPC3 QSOX1 RAB35 C1QTNF5 DYNC1LI2 CTNNB1 SEPTIN11 RPS16 SBDS RAB8B CHGA EPHB2 CD81 AMBP CYFIP2 PROS1 PTPRA PEX1 RHOC LSAMP HSP90AB1 QDPR SLC3A2 MOB1B CDH2 SRGAP3 GET3 COL8A1 UBA1 TUBB2A ENO2 RPL18 LAMP1 POSTN APOA1 FST ARHGDIA PEBP1 FABP5 PPM1G GFRA1 SELENBP1 XPO7 SLC7A5 APP SRSF1 TMEM132A HP1BP3 TIMP2 TF PPIB SEMA3A CD9 IFITM3 VDAC1 CLSTN2 YWHAH RPL3 A1BG H4C1 MACROH2A2 KIF5B NCAM1 SDCBP ASL ALDOB GSTP1 HMGB3 SFPQ SNRPD3 CRLF1 EEA1 BASP1 DAG1 TTYH2 FAT3 PDGFD CD99 MYH9 CKB RPL4 PSMA7 PSMA2 CPXM1 BZW2 GNAO1 CPSF6 COL5A1 SLIT1 LLGL1 TSG101 CSTF2 BCAT1 LRIG1 GRIA4 DCN DEK STIP1 NPTXR PPM1L LOXL3 ANP32B DPYD OLA1 STARD9 CAP1 CD59 S100A10 CASK ACSS3 LFNG SPOCK3 HPR ITGB4 ACTBL2 TXNRD1 H3C1 PAPPA PAICS STX7 H3-7 GLUD1 GDI1 PFN1 CCT6A B4GAT1 LIPG RPS8 UBA2 ASPN LTBP3 RELN ETHE1 F5 MTPN ARCN1 PARP1 RPL32 RPS3A CYB5R3 SOD1 KPNB1 IRF2BPL SRPX CXADR ILF3 BLVRB DYNC1I2 NHERF2 NPM1 IGFBP5 NCKAP1 ROBO2 CDK1 HNRNPC CNDP2 SHBG GLTP CNTN4 PSMD14 PSMC6 PI15 ANXA2 NAGK SPARC HMGCS1 CTNND1 CD276 COL6A2 SERPIND1 CALB2 EPHA2 ENO1 LSM3 STXBP1 DSTN MACF1 ARVCF PSMA5 ACADVL RSPO2 GNG2 MATN2 TMSB4X RPL30 HSPA6 SRC LUM F9 TTYH1 IQGAP1

Column: ao1c00660_si_002.xlsx-Control_only-Gene_names
Caption: ao1c00660_si_002.xlsx
Genes (271): TOP1 BRK1 PSMC3 PLXNA1 DYNC1LI2 RPL12 TST CACYBP PSMC1 STX1B RPL23A XRCC6 RPL27A CNTFR NCSTN CD99 CRYZ ABI2 TSPAN14 COPA GYG1 ESD CS SLC16A1 CHMP2A TSPAN7 FAT3 SUPT16H DBN1 STRAP HSPA4L GDF10 NUDC COPS7B RPL27 AARS1 PURB HMGCS1 EIF2S3 ATP1B3 CPSF6 NCALD PSMD2 TPR DNER EGFR GPS1 LFNG IST1 COL10A1 AGO1 SHROOM3 CTSV PSMD11 PPP3CA USP5 IFITM3 XPNPEP1 GRB2 PSIP1 PGLS PPP1CB JAM3 SF3B1 PGM3 RFTN1 EIF3B ETFB JCHAIN VDAC2 CSNK2B DCXR CD151 PDIA4 STMN2 DNAJA1 DMD PFKM DDX17 HNRNPU RTRAF PPP1CA CALR PCSK1N MAP2 TTYH2 PSMB3 KHSRP ILF3 MVB12B NCDN ALCAM GRIA1 SNX2 FABP5 SLC39A6 PALM SNRPN MTHFD1 CHGA MYL12A ANP32B RPL26L1 UBE2L3 RUFY3 RPL7 PTMS ANP32A CARS1 MOB1B TMEFF1 PTPRZ1 ACAT2 SGTA RFTN2 AKR1B1 C1QBP HYOU1 OTUB1 NTRK2 NECTIN2 ARVCF ERH SYNCRIP PEX1 AHNAK EIF6 NUDT21 DYNLL1 CXADR FKBP3 ENY2 SMOC2 SNRNP200 ATIC VPS37B RPL17-C18orf32 NME1-NME2 RALA SH3GL1 WDR5 ITGB8 RPL30 ENOPH1 SARM1 EPB41L2 SFPQ RPL18A IPO7 DPYSL4 TPT1 H1-0 PPP2R2A SRSF7 ITGA6 KPNA4 ELOB PHPT1 USP14 FREM2 MDGA2 CDK1 RPL4 CNDP2 UGDH PA2G4 COPS2 RASA3 HMGA2 CASK BCAT1 CDH13 SUGT1 LIN7A NME1 F2 OTC TOP2B CHMP5 PBXIP1 DKK3 SRGAP3 SLIT1 MAP4K4 USO1 AK1 BROX ADGRL2 RHOG PTMA HDGF PLP1 FAT4 AGO2 RPL29 HDAC1 DDX1 SRSF2 CBX3 RPL19 CLTB EPHB1 RPS2 PSMD3 PRKDC RPL6 COPB2 LRRC57 NLGN3 ALDOB ETHE1 PSMC4 S100A10 SLC12A2 RCN1 SBDS SUMO3 HGS DDX6 EIF3J SSBP1 DHX9 MECP2 JAM2 SLC44A2 SNRNP70 SLIT2 ST8SIA4 CBX1 STX7 TNPO1 TXNRD1 COPS3 SDC3 FLOT1 SSRP1 EPHB2 GNS VANGL2 DDB1 FUS RUVBL2 HSPA4 GET3 TENM2 VTA1 ASS1 HNRNPK SLC1A2 EEF1B2 WNT5B PSMC6 CSPG5 RPL13A RPL14 KPNA3 DYNLT1 HNRNPC HMGB3 SRSF1 HP1BP3 HMGN3 RSPO2 PCCA CIRBP HSPE1 CD59 FAU H1-10 RPIA HNRNPR

Column: ao1c00660_si_002.xlsx-mPS1_only-Gene_names
Caption: ao1c00660_si_002.xlsx
Genes (105): HS6ST1 CST3 ITGB4 CUTA PRSS23 ENPP2 IGFBP7 BLVRB CLSTN3 GAA CRLF1 GREM2 TGFBI ASTN1 NPTXR COL8A1 MPZL1 ADAMTS12 LRRC17 EXT2 GCAT LDLR COL5A3 FST LAMTOR3 SLC2A1 LTBP2 COL6A3 EMILIN1 MAMDC2 UGGT1 ADAMTS1 PAPPA FRAS1 GALNT16 SSC5D B3GAT1 QDPR COL11A2 ADAMTS7 COL22A1 ADSL ANOS1 CCN1 ERP29 POSTN ELN ANK2 APOA2 COLEC12 GREM1 ACLY COL6A1 PLCD1 PARP4 NAGLU AP1G1 TENM1 IDUA LANCL1 LOX OLFML2A LOXL2 ROBO2 PLSCR4 TIMP3 CCN2 HMCN1 COL6A2 COL14A1 SRPX2 CD14 PCSK1 GLTP WASF2 UGP2 MXRA5 ASTN2 DCN ALDOC TEP1 SEC23A FN3K SEMA3A CAPN1 SEC24C ASPN MGP OLFML3 TIMM13 NDC80 TLL1 HACL1 DCHS1 PCOLCE GSDME CLSTN2 GUSB PLAU BGN CSTF2 SERPING1 MMP10 ADD1 ITGB5

Column: ao1c00660_si_002.xlsx-Shared-Gene_names
Caption: ao1c00660_si_002.xlsx
Genes (696): PTGES3 UBB THBS3 BANF1 EEF1A1 DCTN2 EIF3CL PSMC2 A2M DNAJC3 ANKFY1 SNRPA NPTX1 MMP15 HMGB1 FSTL5 APOH SMOC1 TNC DIP2B GNB2 RPL22 COL2A1 RAP2B SEMA5A SNRPE VAT1L ACTN4 CCT5 DECR1 CD82 EXT1 PGK1 VAMP2 DPYSL2 SLC44A1 PLEC EEA1 RPL18 RHOA XRCC5 GNA13 UCHL1 THSD7A TUBB TUBB4A C1QL1 PABPC1 TKT S100A16 VCP SDK1 IGF2R STMN1 VCAN AP2A1 PTPRD FHL1 EFNB1 OLFM2 GLG1 COPS6 SEMA5B RPLP2 GPC2 GAS6 VCL CALB2 H2AX DPYS ALDH7A1 PSAP CPE PPP2R1A YWHAB PRMT5 ADH5 GDPD2 ALDH2 H2AZ1 GPX4 WNT5A HBB PCBP1 AOX1 PLTP ITM2B STXBP1 SNRPD3 RO60 TARS1 PSMD14 BHMT2 LMNA H1-5 RAB7A KIF1B CAMK2D ACP1 YWHAH NELL1 PTPRF MEGF8 CALM1 HNRNPAB GDI1 HSP90AB1 SCUBE2 NES NRXN2 FBLN5 MDK COCH ANXA1 ATP9A SORD TNIK PSMA6 LRRC4B EZR SND1 LLGL1 SERPINC1 NCAN PROM1 OLA1 CNTN1 RELN HSPA8 FH ACADVL NEDD4L RAN PRDX5 CAND1 TUT4 TMEM132A DECR2 CD63 FLNC RAP2A KIF5C CLIC1 BTBD17 HIC2 PDIA3 SYT11 AP2A2 NCKAP1 ACTBL2 GPM6B NFASC RPL8 ALDOA GNA11 LGALS1 PRPF19 TUBB4B ATP1A2 YWHAG YBX1 RPL23 SDCBP IDH2 AHSG CCDC80 ST13 AP2B1 RPS3A KIF5B COL5A2 TPM3 ITM2C C1R ATP5F1B YWHAQ RNH1 PRCP H3-7 TCP1 RHOC H4C1 PDGFC ITGB1 ANXA6 PSMA4 LGALS3BP CCT6A NUMA1 GFRA1 ACTN1 HSPB1 C1QL4 C4B SLC1A4 CKM FAH ARL3 EPHA2 CD276 CAP2 GATM IPO9 SPTAN1 PSMA2 ANXA2 ANXA7 SYT1 ARPC3 CPXM1 HSPD1 SPON1 ITIH4 FTH1 CHID1 GGH ATP1A3 MAP1B RAP1B HMGN2 SET PI15 MTAP LOXL3 SNRPD2 RPL10A PAFAH1B1 PAM YWHAZ ATP2B1 GNB1 OLFM1 ATP6AP2 BZW2 FABP7 MAPK1 FRZB HNRNPA2B1 LY6H NPM1 ARPC4-TTLL3 LRIG1 MACROH2A1 PRDX2 NAP1L1 CPS1 TPM4 PYGB COPB1 MATN2 NCAM1 ITGAV GOLM1 THBS1 LIPG MYH9 CAPZA2 PLXNB2 SCUBE3 ARHGDIA SPOCK1 ALDH1L1 COL4A1 COL3A1 PLOD1 NDNF SNRPD1 PLPP3 NACA HSPA5 RP2 RAB14 BHMT ATP2B4 NRXN3 PSMB1 ACTR3 AP2M1 CFI ACTR1B MDH2 PKLR CLIC4 SPTBN1 CTNNA2 SEPTIN9 SEPTIN11 BMP1 KIAA1549 H2AC21 PTGFRN ALDH8A1 PSMA1 LTF XYLT1 AGRN DDAH2 SPOCK2 NRXN1 RPS8 NAPA ATP6V1B2 RPS16 LTBP4 IRGQ MGAT5 GSTP1 ACSS3 ADAM10 NAP1L4 CD81 CLTC SAA2-SAA4 NEFM CNTN4 RAB5C DYNC1H1 PSAT1 SCRN1 FTL PARP1 ATRN CCT3 CTNNA1 SEPTIN3 CD44 COL1A1 TNR RAB5A YKT6 EFEMP1 PARK7 COL1A2 FASN IQGAP1 LMNB1 ALDH9A1 GNG2 AHCY CCT2 GSN CORO1C APLP2 GPC4 GAP43 YES1 PLXNB1 COL11A1 RAC1 HSPA6 CTSB PAICS AEBP1 NID1 SLC3A2 INA GNAS SERPINH1 SCUBE1 MRC2 LTBP3 ERC2 ADGRL3 CRISPLD1 HSPH1 MARCKS COL15A1 ITGA7 PHGDH SLC7A5 PLD3 H1-2 TTYH3 GLO1 THY1 DTD1 HNRNPA1 VAT1 CRABP1 CAP1 SELENBP1 PLIN3 H3C1 SPOCK3 CTNND1 PTX3 SFRP4 C1S STIP1 CCT4 PSME1 RAB6A PEA15 MASP1 EDIL3 LDHB DPYD RPLP0 CYFIP2 QSOX1 ADGRG1 LAMP2 CDC42 ATP6V1A APOA1 GNAI2 COPS4 EHD1 PFN2 EPHX1 MDH1 RPS25 PSMB5 P4HB HBA1 CPNE2 SRPX IGSF3 TUBB2A VPS28 APP GNAI3 ATP1B1 FSTL1 B4GAT1 PGD ARF4 IDH1 DAG1 RAB11A DDAH1 ACTB HINT1 KPNB1 C3 ALB LPL LRP1 SERPINE2 PEBP1 CNP HMGA1 TFRC FBLN1 CD9 CAT PGAM1 RTN1 H2BC1 DRAXIN ERC1 CCT8 ENO2 ROBO1 SCG2 MACROH2A2 GCN1 TPI1 COL4A2 CCT7 PSMB2 COL12A1 GANAB NEO1 ENO1 ABAT PDCD6IP EEF1G NUCLEOLIN HSP90B1 HDGFL3 TIMP2 KLKB1 PSMA7 PSMA5 RAB5B NHERF2 BCAN RAB3A FLNA CLU DIP2C ANXA4 CSE1L ANXA5 MACF1 ACAA1 NELL2 CNN3 ECM2 SRSF3 IGSF8 TXN NARS1 TGFB2 PCBP2 SEPTIN7 FBN1 ASL MYH10 GAPDH PLXNA4 ARPC5 COPE MFGE8 MAPK3 PDGFD MARCKSL1 PSMB6 PGLYRP2 RAB1A SOD1 NPTX2 EFTUD2 TLN1 CKAP5 TRIM2 PRDX6 HSP90AA1 L1CAM ATP1A1 FSCN1 RPSA OLFM3 PLOD3 OTUD7A ALDH1A1 GPI PSMB4 ARPC1A HMGB2 RAP1GDS1 HSPA9 HSPA1B ACTR1A BSG COL5A1 EPB41L3 SHBG MSN MMP2 PKM CKB DPYSL5 VIM IGFBP5 A1BG THBS2 SERPIND1 FGFBP3 SPARCL1 CHMP4B APOC3 IPO5 YWHAE PDIA6 DPYSL3 VPS35 RAB8B CLTCL1 BASP1 MIF GNAQ RPS23 CHGB SPARC BCHE GLUD1 PSMD1 RAB3C NTN1 MTPN COL4A5 FBN2 RPS6 RTN3 SRC WARS1 CTNNB1 BZW1 PTPRA GLB1 PXDN TSG101 DSTN CPB2 GLIPR2 WDR1 INS EEF2 HPX RAB2B FYN RAB35 STX12 PYGL PRDX1 PTN CFL1 GNAO1 TUBB2B RAB1B PFN1 SPP1 GPRC5B EEF1A2 NUTF2 APOE RTN4 ACTR2 CRMP1 GDI2 PEPD CP PTK7 RAB10 ACTA1 CAPZA1 SFRP1 AMBP HP RUVBL1 TSPAN6 NPEPPS TFPI COL18A1 DCTN1 PCMT1 ILF2 IMPDH2 F5 H1-4 LRP1B EEF1D SF3B3 H1-3 PPIA HSPG2 SUB1 CNTNAP2 TTYH1 FN1 ANGPTL2 CAPZB SLC1A3 TTR CLSTN1 GNG12 S100A11 IGFBP2 HTRA1 RAP2C HPR RAB8A IGLL5 COL26A1 GNAI1 TF RDX LRP2 ARF3 DCC MYCBP2 GPC1 MYL6 FAT1 PTPRS RAB2A LMNB2 HNRNPD CDH2 NHERF1 NRP1 GPC6 NOTCH3 BCOR GLUL SRI GPM6A S100B TENM3 SERPINA3 PPIB PSMA3 C1QTNF5 RPL5 RPL7A PDCD6 MOXD1 LGALS3 FARP1 UBA1 MVD LTBP1 ARPC2 PAFAH1B3

Column: ao1c00660_si_002.xlsx-Quant_groups-Shared_quant; ao1c00660_si_002.xlsx-Quant_groups-Gene_names
Caption: ao1c00660_si_002.xlsx
Genes (269): PLXNB2 DECR1 PLEC NDNF TFPI CORO1C ATP2B4 PPP2R1A COPS4 SFRP4 NUMA1 COL1A2 IQGAP1 NID1 MDH1 CRMP1 HSP90AB1 ANGPTL2 ALB PTX3 HTRA1 NRXN1 GNAI3 FABP7 CTNNA2 PTPRS SEMA5A CCT4 MFGE8 MSN DCTN1 COPB1 ANXA5 ABAT PSAP RAC1 NTN1 PLXNB1 GPC2 GDI1 PROM1 SF3B3 AP2A1 ATP1A1 CAP1 CP TUBB2B ALDH7A1 SDCBP NHERF1 ATP1A3 CLIC1 HSPA9 NRXN2 PCBP1 VIM AP2A2 GPC4 OLFM3 ACTN1 IGSF8 XRCC5 GAPDH YWHAE SERPINE2 FRZB SEPTIN9 PKM ARL3 LGALS3BP PSMB5 GGH H3C1 SPOCK1 HSP90AA1 LRP2 CCT8 SPARCL1 PDIA3 PPIB PYGB DPYSL5 P4HB MATN2 EEF1G PARP1 COL18A1 CPB2 PLOD1 EHD1 CTNNA1 RAB7A STMN1 SMOC1 HSPH1 FTH1 EEF1A1 WDR1 PHGDH ITGA7 YES1 ATP2B1 ACTR1B GSN MARCKSL1 FYN ATP6AP2 THBS3 PSMB1 NELL2 LMNB2 FSCN1 PAFAH1B1 RTN3 ENO2 DIP2B CHID1 ITIH4 YWHAH FSTL5 VCL LMNA ANXA2 PARK7 TPM4 ARF3 ALDH2 PTK7 KIF5B CKB VAT1L IPO5 TUBB4A PRDX1 TNC ATP1A2 COL4A2 CHGB C1R PTPRA GPC1 A2M CKAP5 HSPD1 SRI HSPA8 STIP1 MASP1 SERPINC1 SCUBE3 UBA1 SEMA5B LRP1 PRCP COL5A1 BZW1 MRC2 KPNB1 IGF2R ADH5 HPX GLG1 CTNNB1 IDH1 SPTAN1 LOXL3 TENM3 EEA1 COL11A1 AP2B1 PSMA6 DIP2C EZR SPON1 EPB41L3 RAP2A YBX1 COL26A1 STXBP1 RDX MAPK1 LTBP4 TSG101 TMEM132A SLC3A2 CRISPLD1 BCHE EEF2 GDI2 FBLN1 THBS2 ALDOA ARPC1A SERPINH1 CLU GNAI2 RELN ACTA1 FAT1 WNT5A PTPRD PSMA7 NPTX2 CCT5 ANXA6 EEF1A2 PGK1 DPYSL2 TLN1 PAICS APLP2 SHBG NPEPPS CCDC80 GLIPR2 HBB PSMA5 CAPZA2 YWHAB HSP90B1 ARPC2 CFL1 RPS6 SLC44A1 CCT3 SEPTIN7 NAP1L4 C1S PSMA3 HNRNPD H1-5 CLSTN1 NUCLEOLIN YWHAG SUB1 MEGF8 ENO1 TF TNIK H1-4 LTBP1 PRDX2 IGSF3 DCC FBLN5 THSD7A LLGL1 NFASC MARCKS C1QL1 HSPG2 RP2 MAPK3 ITGAV PLIN3 H1-2 QSOX1 RTN4 GPC6 ACTB PSMA4 FASN ANXA1 AHSG PTN AEBP1 OLFM1 APP NCAM1

Column: ao1c00660_si_002.xlsx-Quant_groups-PS1_only_quant
Caption: ao1c00660_si_002.xlsx
Genes (15): POSTN ENPP2 PCOLCE ADAMTS1 FST CCN1 SEC24C COL6A3 TGFBI UGP2 COL6A2 ADAMTS12 DCN EXT2 DCHS1

Column: ao1c00660_si_002.xlsx-Quant_groups-Control_only_quant
Caption: ao1c00660_si_002.xlsx
Genes (33): TNPO1 PDIA4 VANGL2 GYG1 HMGCS1 EIF3B RPL4 GDF10 SLIT1 SFPQ ANP32A SSBP1 PRKDC AKR1B1 RFTN1 XRCC6 AARS1 CSPG5 FAT3 ANP32B SUPT16H AGO1 HNRNPK HDGF SLIT2 ASS1 SF3B1 DHX9 ILF3 SNRNP200 TOP1 USO1 FAT4

Column: ao1c00660_si_002.xlsx-Protein_interactions-mPS1_only_Hub
Caption: ao1c00660_si_002.xlsx
Genes (25): CCN1 COL5A3 CST3 ELN ADAMTS7 COL22A1 LOXL2 SEC24C ADSL COL11A2 PLAU COL6A2 APOA2 IGFBP7 COL6A3 GUSB B3GAT1 COL6A1 LDLR BGN COL14A1 ADAMTS12 LAMTOR3 ITGB5 LOX

Column: ao1c00660_si_002.xlsx-Protein_interactions-Interactor
Caption: ao1c00660_si_002.xlsx
Genes (28): GAA PCOLCE ELN ALDOC DCN ITGB4 APOA2 BGN COL8A1 PRSS23 CD14 SEC23A ADAMTS1 CST3 COL5A3 COL6A2 COL22A1 COL14A1 PLAU COL6A1 COL6A3 ACLY LOX CCN2 TLL1 ADAMTS7 ITGB5 IGFBP7

Column: ao1c00660_si_002.xlsx-Protein_interactions-Control_only_Hub
Caption: ao1c00660_si_002.xlsx
Genes (140): HNRNPU VPS37B DDX6 NCALD TOP1 PSMB3 DNAJA1 SDC3 STX7 PPP3CA CHMP2A NLGN3 RPL29 SNRPN SNRNP70 EEF1B2 NME1-NME2 RPL27A PSMC6 SF3B1 RPL14 SRSF1 XRCC6 AGO1 ATIC ILF3 TPT1 CD59 COPS3 USP14 PPP1CA HNRNPR CS PSMD11 HMGA2 AHNAK SNRNP200 COPB2 PTMS HNRNPK EIF6 SYNCRIP SFPQ RPL17-C18orf32 DNER EPHB2 TNPO1 S100A10 VTA1 CALR CDK1 DHX9 DYNLT1 CARS1 DCXR HDAC1 RPL4 HSPE1 RPL12 ALDOB EGFR RPL18A JAM2 TSPAN14 SRGAP3 SRSF7 CSPG5 RPL6 ASS1 DDX1 SUMO3 RTRAF ACAT2 NUDC CASK BROX TPR H1-0 EPHB1 PSMD3 HNRNPC EIF3B KPNA4 NUDT21 PSMD2 PGM3 PA2G4 ITGA6 RPL7 RPS2 CHGA PSMC1 LIN7A EIF2S3 IST1 DDB1 IPO7 USO1 ERH DYNLL1 RUVBL2 SSRP1 CLTB RPL27 HYOU1 RPL26L1 COPS2 FABP5 CSNK2B RPL13A FAU HMGB3 PLXNA1 COPA COPS7B PSMC3 GPS1 SLIT2 TST GRB2 MVB12B MECP2 HGS TOP2B GRIA1 RPL30 PPP2R2A KHSRP WDR5 SUGT1 ANP32A SRSF2 PPP1CB RPL23A ELOB BRK1 EIF3J CRYZ HSPA4 RPL19

Column: ao1c00660_si_002.xlsx-Protein_interactions-Interactor_1
Caption: ao1c00660_si_002.xlsx
Genes (141): MVB12B RHOG DCXR GRIA1 PSMD2 EIF6 PSMC1 RPL18A CARS1 S100A10 AKR1B1 RPL27 CASK RTRAF SH3GL1 PFKM GPS1 CPSF6 HNRNPK MTHFD1 SYNCRIP EIF3B COPS7B FKBP3 ANP32B USP14 KPNA3 SSRP1 DDB1 AGO2 SRGAP3 HSPA4 SLC1A2 CLTB NCSTN PSMC4 RPL14 NME1 JAM3 DYNLT1 SRSF1 OTC DHX9 RPL13A H1-10 C1QBP PPP3CA ELOB SRSF7 EPB41L2 DYNC1LI2 PPP2R2A VPS37B HGS PSMD11 STX1B SNRNP200 ERH SBDS PSMD3 RPL4 COPB2 MAP4K4 GNS RPL17-C18orf32 EPHB2 GET3 SF3B1 CACYBP GRB2 MYL12A PRKDC PSMC6 RPL30 FAU NTRK2 CHMP5 SLC44A2 HSPA4L RPL27A RPL12 HNRNPC PA2G4 SLIT1 DPYSL4 RPL26L1 CALR FUS PSMC3 DYNLL1 ITGB8 EIF3J RPL19 ABI2 TNPO1 RPL6 AHNAK PDIA4 COPS3 NUDT21 EGFR COPA SNRPN HDAC1 CD59 CDK1 EEF1B2 TPR NME1-NME2 PTMA RPL23A FABP5 TSPAN7 RPL29 HNRNPU AGO1 VTA1 PPP1CA HMGCS1 SFPQ SDC3 KPNA4 ENOPH1 EIF2S3 TOP1 RCN1 RPL7 HNRNPR RPS2 CD151 SRSF2 CS H1-0 NUDC COPS2 ILF3 CBX3 ETHE1 NLGN3 WDR5 SUPT16H

Column: ao1c00660_si_002.xlsx-Protein_interactions-Shared_ID_Hub
Caption: ao1c00660_si_002.xlsx
Genes (490): MDK GDI1 H2BC1 GSN CTNNB1 ACTR3 RPL10A RDX CNTN1 CAMK2D AOX1 COPB1 HBA1 HSP90AA1 HSPA1B WDR1 RAB7A ACSS3 MYL6 PSMA6 GLB1 SPP1 BZW2 GNAS COL4A1 BSG NID1 RAB5B GNG12 COL1A1 CCT6A PTPRA THBS1 EFTUD2 HBB EFEMP1 ALDH7A1 PSMB5 HNRNPAB COL26A1 EEF1D STX12 RPL8 MARCKS SCG2 COPS6 WNT5A TNC NEO1 APOA1 PRDX2 ATP2B4 ARPC1A NHERF1 RHOA TNR GPI SPARC HSPG2 H2AZ1 ALDH2 RELN PKM RAB5A LMNA PSMB1 TNIK ITIH4 ITGA7 MYH10 NUCLEOLIN CKAP5 RTN4 LTF PFN2 GPX4 MAPK1 YWHAB SET ALB RAB2B PSMB4 STIP1 FBN2 CLU HMGB1 APLP2 PGK1 HPR RAB11A INA IDH2 AP2A1 PEBP1 PLEC PSMA5 EEF1A1 SEMA5A SPTAN1 ATP1A3 GPC1 P4HB LRRC4B PLXNA4 RPS3A AMBP FBN1 NRXN2 SPOCK3 CFL1 EEF1G EIF3CL RPS8 ADAM10 ARPC5 GNAI3 EEA1 COL12A1 CP MACROH2A2 STXBP1 AHSG RUVBL1 VAMP2 PTX3 PLTP EEF2 SYT11 FTL CAT YWHAG PCMT1 HSPA8 HMGA1 ALDH9A1 COL2A1 MAPK3 PSMA3 RAB8B EXT1 RAP2B ACAA1 NAPA TF GPC4 MMP2 VCAN UBB NOTCH3 PPIA ROBO1 PSME1 RPLP2 PFN1 CCT3 STMN1 ILF2 CPE LRP2 ACTN1 COL4A2 SEPTIN9 SRC RAB6A RPL23 GSTP1 HNRNPD TTR PDCD6IP WARS1 MTPN TKT IGF2R PKLR H3-7 ARL3 PSAP PDGFD KIAA1549 RPL22 BHMT2 DPYSL3 CDH2 ITGB1 RPSA RPL18 SCUBE3 CHID1 KIF5B PDIA3 RPS16 PGAM1 PLPP3 SPON1 BHMT CCT8 AGRN SORD PRDX5 PRMT5 KPNB1 IQGAP1 TUBB2B THBS2 PPIB NCKAP1 MDH2 ACTR2 PDIA6 PCBP2 CTNND1 BMP1 FBLN5 SERPINE2 PDGFC XRCC5 ATP6V1A MACROH2A1 HNRNPA2B1 PLXNB1 LGALS3BP YBX1 GNA13 HNRNPA1 LMNB2 ACTR1B H1-4 GNAI1 CTNNA1 ATP6AP2 CD44 THSD7A EPB41L3 PARP1 NEDD4L RPL5 CYFIP2 ACTA1 RTN3 INS GNB2 HPX PARK7 GATM FH RAB1B SDCBP NPM1 APP RAB14 LMNB1 GDI2 ATP1B1 NCAM1 NAP1L4 C1R PRDX6 HMGB2 GOLM1 PCBP1 MSN KIF5C COL1A2 DCC GLUL RPS6 L1CAM COL5A1 YES1 THY1 FSTL1 ACADVL F5 FSCN1 PRPF19 RAB5C DAG1 CPS1 IGLL5 YWHAZ PSMA2 DPYSL2 PSMB6 HSPH1 COL11A1 CCT4 C4B GNB1 GAS6 YWHAQ CCT2 SF3B3 IPO9 SRSF3 ATP1A1 PSMA7 NUMA1 PRCP MFGE8 HSPA9 SEPTIN7 ANXA1 DCTN2 LTBP1 TFRC GFRA1 NFASC PYGB PABPC1 ITGAV TUBB PPP2R1A LGALS1 OLA1 SNRPE RAB35 H2AC21 SERPINC1 NACA UBA1 HP GPC2 ACTBL2 CCT5 NHERF2 GNAQ RHOC CLTC CD81 ALDOA YWHAH EPHA2 BCAN CFI EHD1 HSP90AB1 CAPZB HSP90B1 GANAB CCT7 SNRPA COL18A1 LRP1 FAH RPLP0 CD63 TCP1 SND1 DNAJC3 CALM1 PRDX1 GGH SYT1 RAC1 GNAI2 CTNNA2 IDH1 FYN CAP1 H2AX TPM4 AP2B1 ANXA2 PSAT1 TLN1 TGFB2 RAP2C NRXN3 RAB8A H3C1 ATP6V1B2 CNTN4 DPYSL5 RAP1B ENO1 GNG2 CDC42 AP2M1 XYLT1 DRAXIN GNAO1 MDH1 CAPZA1 OTUD7A SPTBN1 CHGB PSMD1 SPARCL1 MAP1B TSG101 SERPINH1 ANXA6 LAMP2 TARS1 ARF3 PSMC2 LPL FABP7 ATP2B1 IGFBP5 VPS28 TPM3 PEA15 ATP1A2 VAT1 COL15A1 SEPTIN3 DPYD H4C1 RAB3C ACTB TIMP2 A2M TUBB4A CLTCL1 COL4A5 TUBB2A APOE A1BG SEMA5B COL5A2 ACTR1A DSTN PLOD3 SLC3A2 APOC3 RAB2A FTH1 DYNC1H1 EDIL3 NRXN1 SOD1 VCP RAN PDCD6 ARF4 H1-2 EZR SNRPD1 TXN ABAT FARP1 DCTN1 LY6H RPS23 HSPA5 PTGES3 C3 CKB S100B COPE PSMB2 ENO2 COL3A1 SNRPD2 PSMD14 PTPRF NAP1L1 PLXNB2 SERPIND1 RAB10 HSPD1 TPI1 GPC6 AP2A2 ITM2B ARPC3 ARPC4-TTLL3 HSPA6 VIM PSMA1 ACTN4 NES YWHAE KIF1B BANF1 PAFAH1B1 TUBB4B RAB1A FN1 CAPZA2 CRMP1 ARPC2 H1-5 LDHB FLNA RPS25 QSOX1 RPL7A PAFAH1B3

Column: ao1c00660_si_002.xlsx-Protein_interactions-Interactor_2
Caption: ao1c00660_si_002.xlsx
Genes (475): SND1 DPYSL2 CNTN4 MACROH2A2 SNRPE RHOA PSME1 GPX4 LIPG CKM CD9 PSMD14 TLN1 LRP2 APP HBB PTPRA ASL DCC PTPRF ALDH1A1 HBA1 STXBP1 ACP1 MASP1 MMP2 TCP1 ARF4 YKT6 GNG2 PTX3 DPYS PPIA GDI2 FSTL1 TPI1 LMNB2 RAB1B ANXA6 ARPC1A GNA11 H4C1 F5 H1-2 RAB3C CTNNB1 LGALS1 VCL RPS25 DSTN CCT7 ARPC2 PLTP YWHAQ COL4A2 GGH NFASC H2BC1 FTH1 ATP6V1A GLUD1 SCG2 PCBP2 PDIA3 YWHAZ RAB5B H3-7 DCTN1 HSPG2 COL11A1 HSPA1B RPL10A SRSF3 APLP2 GAS6 GNG12 GNAQ TGFB2 LMNA GSN FBN1 DCTN2 H1-3 IGFBP5 YWHAH NRXN1 HSPA6 HSPH1 RTN4 CDH2 APOH RAP1B INA BANF1 RAB14 P4HB GNB2 TIMP2 RAB10 GFRA1 AMBP TNC RPS8 RAB35 ACTN4 SEPTIN9 RHOC PSMA4 YWHAE RPS3A PRDX1 ACTB UBA1 COL4A5 PHGDH AGRN FBLN5 RAC1 THSD7A ATP1B1 KLKB1 RAB6A CHMP4B C1S A2M CD81 ADAM10 ANXA1 XYLT1 BCAN CALM1 RPL7A XRCC5 APOC3 LMNB1 RPLP2 RAB5C PLXNB1 HPX ABAT LGALS3BP IGLL5 RELN CFI TUBB4B MYH10 PLIN3 FN1 NID1 C3 LDHB NHERF1 PRPF19 COL3A1 PSMA5 RPL8 RPL18 ATP1A3 PRDX2 IGF2R PPIB C4B DPYSL5 CSE1L H1-4 AOX1 TUBB2A VAT1 SORD LPL PCBP1 EEF2 NRP1 LAMP2 LTBP1 COL26A1 SDCBP ARPC5 SYT1 MFGE8 ACTR3 MAPK3 PFN1 DYNC1H1 CKAP5 NUCLEOLIN COPE SEMA5A PSMA6 GAPDH SEPTIN3 APOE ATP5F1B ACTR2 PEBP1 PSAP RAB2B CPB2 COL18A1 DECR2 CDC42 CKB FLNC COL15A1 VCP HSP90AA1 CLTC IQGAP1 H2AZ1 MTPN RP2 YBX1 BSG VPS28 AHCY GNAO1 IGSF8 CLTCL1 PRMT5 PAFAH1B1 KIF1B PSMD1 NUTF2 MYH9 NAP1L4 FLNA CAPZA1 NTN1 CRMP1 STIP1 PSMA7 MAP1B COL12A1 PKM EEF1A1 MACROH2A1 PGD RPL23 RPL22 PGK1 RAB3A CTSB SFRP1 RPS16 RAP2C TUBB4A NPM1 RAB8B NRXN2 VCAN ACTR1A NARS1 PSMC2 CCT4 COL4A1 GDI1 PSMB4 HMGB2 PSMB5 GNAS S100B EEF1D LRIG1 AHSG SPTAN1 YWHAB PYGB CAP2 COL2A1 HNRNPA1 BHMT2 TRIM2 HSPD1 HNRNPA2B1 FTL CCT8 ALB SPARCL1 PSMA3 NACA EZR ILF2 PABPC1 RPL5 ATP1A2 ALDH7A1 MSN CAMK2D FH HP ACTA1 UCHL1 SEMA5B PLOD1 GLB1 NUMA1 COPS4 CD44 PDGFD RAB7A PSMB1 NEDD4L SNRPD3 MDH2 RAB8A PLXNA4 NOTCH3 SLC7A5 RAB1A BMP1 RPS6 EXT1 NES SNRPD1 PKLR ANXA7 H2AC21 DRAXIN FBLN1 GPI TPM3 SPARC GPC4 TNR HNRNPD RAP1GDS1 APOA1 PTPRD LRP1 CTNND1 TPM4 HINT1 SEPTIN11 GPC2 GNAI3 BHMT AP2M1 LOXL3 HSPB1 SF3B3 NAPA LTBP3 CHGB EEA1 PTN COL1A2 SRI VAMP2 PTPRS TSG101 AP2A2 IDH2 PPP2R1A PFN2 TF PRDX5 CAP1 ARPC3 HSP90B1 MMP15 CCT2 TTR RUVBL1 CTNNA1 MARCKSL1 SRC TUBB CCT5 GLUL PRCP COL1A1 COPS6 SPTBN1 RPS23 SERPIND1 EPB41L3 EPHA2 PGAM1 PSMB2 H1-5 CCT3 TMEM132A THY1 RDX ENO1 PYGL QSOX1 ADH5 L1CAM IPO5 PLOD3 HMGB1 UBB TKT PRDX6 HSPA9 NCAN SPP1 LTF PLEC RAB5A HSP90AB1 GATM NEFM SEPTIN7 TUT4 ARHGDIA KIF5B HSPA8 EIF3CL ALDH9A1 THBS2 MIF GPC6 WNT5A ITGAV COL5A1 THBS1 GNA13 PDCD6 AP2A1 SYT11 ACAA1 RAB11A CCT6A SOD1 RAB2A BZW1 OLA1 A1BG CAPZB HSPA5 EFNB1 EFTUD2 DPYSL3 GNAI2 CAPZA2 ARF3 PSMA2 ACTN1 EEF1G ALDOA ACTR1B GOLM1 FYN CLU GNAI1 ANXA2 EEF1A2 SNRPA COL5A2 NCKAP1 COPB1 ITGB1 ST13 PDIA6 TXN YWHAG MAPK1 RAP2B SERPINC1 SNRPD2 H2AX TUBB2B ALDH2 INS PSMB6 RPSA CPS1 ATP6V1B2 KPNB1 CP TFRC GPC1 CAT

Column: ao1c00660_si_002.xlsx-Protein_interactions-Upregulated_Hub
Caption: ao1c00660_si_002.xlsx
Genes (11): SPTAN1 PPP2R1A APP A2M HSP90B1 ALB ENO1 CCT4 GSN TGFBI TF

Column: ao1c00660_si_002.xlsx-Protein_interactions-Interactor_3
Caption: ao1c00660_si_002.xlsx
Genes (9): APP STIP1 GAPDH HSP90B1 EIF3B PDIA4 TUBB4A TLN1 ALB

Column: ao1c00660_si_002.xlsx-Protein_interactions-Downregulated_Hub
Caption: ao1c00660_si_002.xlsx
Genes (10): YES1 HSPD1 CTNNA2 AHSG GPC1 SPARCL1 TPM4 COL1A2 COL4A2 CTNNB1

Column: ao1c00660_si_002.xlsx-Protein_interactions-Interactor_4
Caption: ao1c00660_si_002.xlsx
Genes (11): AHSG DCN KIF5B GPC1 CKB HSP90AB1 COL1A2 MFGE8 ALDOA PLOD1 CTNNB1

Column: ao1c00660.nxml--gene_name
Caption: subunit, serine/threonine protein phosphatase PP1-β catalytic subunit, and phosphatase PP2B catalytic subunit (calcineurin), respectively89,341−343 (**Table 3**)  Tau Phosphatases and Kinases in mPS1 and Control Exosomesgene namePhosphatasesPPP1CAPPP1CBPPP3CA (calcineurin)PPP2R2APPP2R1AKinasesPRKDCCSNK2BCDK1FYNMAPK3 (ERK1)MAPK1 (ERK2)SRC
Genes (18): RPL13A DHX9 RPL27A EIF3J FUS NUDT21 PSMC1 RPS2 PPP2R2A PSMC4 SRSF7 SRSF1 HNRNPU RPL7 RPL12 RPL18A RPL4 PSMD11

Column: ao1c00660.nxml--Unnamed_0
Genes (9): PPP2R1A PPP1CA CSNK2B CDK1 PPP2R2A PRKDC PPP1CB FYN SRC
